Paper: PMC5343938
Source: Rummagene, which extracts columns of genes from supplementary tables. Genes are given as human symbols even where the study used another organism, and not in the table's order.

Column: ijms-18-00404.nxml--Receptors
Caption: CpG-ODN are being investigated as cancer vaccine adjuvant in pre-clinical and clinical trials [25,26,27] (**Table 1**)  Overview of promising agents that trigger the Toll-like receptors (TLR), RIG-I-like receptors (RLR) and stimulator of interferon gene (STING) pathway for cancer immunotherapyTLR2/4TLR4TLR7TLR5TLR9TLR3RIG-IMDA5STING
Genes (8): IFIH1, RIGI, STING1, TLR3, TLR4, TLR5, TLR7, TLR9
